Paper: PMC6601415
Source: Rummagene, which extracts columns of genes from supplementary tables. Genes are given as human symbols even where the study used another organism, and not in the table's order.

Column: etm-18-02-1091.nxml--Gene
Caption: The 2−ΔΔcq method was used for quantification (29). The primers used are presented in **Table II**  Primer sequences used for reverse transcription--quantitative PCRFOXP3CXCR4CXCR7CXCL11CXCL12GAPDH
Genes (6): ACKR3, CXCL11, CXCL12, CXCR4, FOXP3, GAPDH
